Paper: PMC13573132
Source: Rummagene, which extracts columns of genes from supplementary tables. Genes are given as human symbols even where the study used another organism, and not in the table's order.

Column: ANIE-65-e4567477-s001.pdf-11-C3
Genes (6): ACKR2 C4A C5 C6 CENPX DIO2
